Paper: PMC12860984 (part 1 of 2)
Source: Rummagene, which extracts columns of genes from supplementary tables. Genes are given as human symbols even where the study used another organism, and not in the table's order.

Column: mmc2.xlsx-SSOEx51_LNA_528-T_Genes
Genes (525): ABCF1 ABCF2 ABCF3 ABI3BP ACTA1 ACTN2 ADNP ADSL AGAP1 AGAP3 AGO2 AHNAK2 AKAP13 ALKBH5 ALPK3 AP1B1 AP2S1 AP3S1 AP3S2 ARHGAP23 ARHGEF10L ARHGEF17 ARHGEF40 ARHGEF6 ARPC5L ASCC1 ASCC2 ASCC3 ATAT1 ATXN2 ATXN2L AURKAIP1 BAG1 BAG3 BAIAP2 BCKDK BCLAF1 BOP1 BUB3 BUD23 C11orf98 C19orf47 C1orf174 C8orf33 CAD CAMK2G CAMSAP1 CAMSAP2 CAVIN1 CAVIN2 CAVIN4 CBX3 CCAR2 CCDC124 CCDC141 CCDC8 CCDC86 CCDC88A CCDC9 CCDC9B CCN1 CDC42BPA CDC5L CDK18 CDKN2AIP CEMIP CEP170B CFAP20 CHCHD1 CHD4 CHD8 CHTOP CMAS CNBP CNOT12 COBL COL18A1 COPS4 CPSF6 CPSF7 CRIP2 CSNK1A1 CSNK1E CSRP3 CTIF DAP3 DAPK3 DCAF7 DDX18 DDX20 DDX3Y DDX47 DDX49 DDX50 DDX56 DECR2 DEK DGKZ DHX16 DHX36 DHX8 DHX9 DIDO1 DIMT1 DMAP1 DNAJB11 DNAJB4 DRG1 DVL3 DYNLL1 DYRK1A EEFSEC EIF2AK2 EIF2B1 EIF2S3 EIF3C EIF3D EIF3F EIF3K EIF3L EIF3M EIF4A2 EIF4A3 EIF4E EIF4G1 EIF5B ELAVL2 ELOC EPB41L5 ERC1 ERCC2 ERCC3 ERCC5 EXOSC10 EXOSC6 EXOSC7 EZR FAM120B FAM120C FBXO10 FERMT2 FHOD1 FHOD3 FIP1L1 FMNL3 FMR1 FN1 FUS FXR1 FXR2 GAR1 GATAD2A GDF15 GNL1 GNL2 GNL3 GOLGA2 GRAMD1A GRN GRSF1 GTF2F2 GTF2H1 GTF2H4 GTPBP1 GTPBP4 GTPBP6 GUF1 H1-10 H1-4 H1-5 H3-3A HABP4 HBS1L HDLBP HEXIM1 HKDC1 HMGA1 HMGB3 HNRNPA1 HNRNPA2B1 HNRNPA3 HNRNPAB HNRNPC HNRNPDL HNRNPF HNRNPH1 HNRNPH2 HNRNPUL1 HP1BP3 IGF2BP2 IGFBP5 IK ILF2 ILF3 IMP3 IMPDH2 INPP5K IQSEC1 IRS1 IWS1 KANK1 KANK2 KARS1 KAT7 KCNN3 KIF13B KIF1B KIF1C KIF5B KLC1 KLF12 KLF13 KLHL41 KPNA3 KSR1 LACTB LAMB2 LAMC1 LARP4 LENG8 LLGL1 LRRC17 LSG1 LSM12 LSM14A LSM14B LTV1 LUC7L LUZP1 LYAR MAP1A MAP1B MAP1S MAP4K4 MAPKAP1 MAPRE1 MAPRE3 MARK3 MAST2 MATR3 MAZ MCM5 MDK METTL17 MFAP1 MIOS MLIP MORC2 MORF4L2 MRM1 MRM3 MRPL10 MRPL11 MRPL14 MRPL15 MRPL2 MRPL22 MRPL39 MRPL46 MRPL47 MRPL48 MRPL55 MRPS18A MRPS18B MRPS2 MRPS26 MRPS31 MRPS9 MSN MTCL1 MTHFSD MTMR1 MTMR11 MTMR2 MTPAP MYCBP2 MYH1 MYO5A MYO9A MYOM1 NACA NAP1L1 NAV1 NAV2 NAV3 NCBP1 NCBP3 NCOA5 NEK1 NFIA NFIC NFIX NFX1 NIFK NOA1 NOB1 NONO NOP16 NPM1 NPNT NSRP1 NSUN4 NUCLEOLIN NUDT21 NUFIP2 NUMB NUMBL NUP153 NXF1 NXT1 OSBPL3 OTUD3 PABPC1 PABPN1 PAIP1 PAK1IP1 PARD3 PARP2 PARP4 PAXBP1 PCBP1 PCBP2 PDE6D PDLIM7 PDZRN3 PECR PHF6 PHF8 PHKB PHLDB1 PHLDB2 PIP5K1A PITX2 PLAT PLEKHA4 PLRG1 PNO1 POLR2B PPFIA1 PPFIA4 PPFIBP2 PPIL1 PPIL4 PPP1CA PPP1R10 PPP1R12C PPP2R1A PPP2R2A PPP2R3B PQBP1 PRKACA PRKD1 PRMT1 PRMT3 PRNP PRPF31 PRPF8 PRRC2A PRRC2B PRRC2C PRSS3 PSMA3 PSMD7 PSME2 PTCD3 PTPN21 PUF60 RAB11FIP5 RABL6 RALGAPB RALY RASAL2 RB1 RBFOX1 RBM15 RBM27 RBM33 RBM6 RBMX RDX RFC3 RIOK2 RIOX1 RNF41 RNMT RPL15 RPL18 RPL18A RPL23A RPL29 RPL3 RPL31 RPL36AL RPL4 RPL5 RPL7A RPL8 RPP25L RPS2 RPS21 RPS7 RPS8 RPSA RPUSD3 RPUSD4 RTRAF RUVBL2 SAMD4A SART1 SCAF4 SEMA3C SETD7 SF1 SF3B2 SFPQ SH3PXD2A SLAIN2 SMAD3 SMARCA4 SMG6 SMNDC1 SMU1 SNRNP200 SNRNP70 SNRPA SNRPB SNRPC SNRPD2 SNRPE SNRPF SNW1 SPATS2 SPATS2L SPIRE1 SPTY2D1 SRGAP1 SRGAP2 SRP14 SRP9 SRPK1 SRPK2 SRPK3 SRRM1 SRSF1 SRSF2 STAC3 STAU1 STAU2 STRBP SUPT16H SYDE1 TAF15 TAMALIN TAOK1 TAOK2 TBC1D1 TBC1D17 TCF25 TDRD3 TERF2 THRAP3 TIGD4 TIMP3 TJP2 TMA16 TMCC1 TMCC2 TNNI1 TOP2B TOP3B TOX4 TRA2A TRA2B TRIM25 TRIM3 TRIM56 TRIOBP TRIP10 TRIP12 TRIP4 TRMT1L TRMT2A TROAP TRPT1 TSR1 TUB TUT7 U2AF1 U2AF2 UBA52 UBAP2L UBASH3B UBTF UPF1 UPF2 UPF3B USF1 USP10 USP16 VARS2 VCAN WBP11 WDR12 WDR37 WDR59 WDR6 XRN1 YBX3 YTHDC1 YTHDF2 YY1 ZBTB47 ZC2HC1A ZC3H15 ZC3H4 ZC3HAV1 ZEB2 ZFP91 ZGPAT ZNF579 ZNF598 ZNF622 ZNF629 ZNF706 ZNF787

Column: mmc2.xlsx-SSOEx51_2MOE_380-T_Genes
Genes (380): ABCF1 ABCF2 ABI3BP AGAP3 AGO2 AGRN AHNAK2 AK5 AKAP13 ALKBH5 ALPK3 ANGPTL2 AP2S1 ARHGAP23 ARHGEF17 ARHGEF40 ASCC1 ASCC2 ASCC3 ATXN2 ATXN2L AURKAIP1 BAG1 BAG3 BCKDK BCLAF1 BOP1 BUB3 BUD23 C11orf98 CAMK2B CAMK2G CAVIN1 CAVIN4 CCDC8 CCDC86 CCDC88A CCDC9 CCDC9B CCN1 CDK9 CDKN2AIP CEMIP CEP170B CFAP20 CFAP410 CHTOP CMAS CNDP2 CNOT12 COBL COL18A1 COLGALT1 CPEB4 CPSF6 CPSF7 CSNK1A1 CSNK1D CSNK1E CTIF DAP3 DAPK3 DBR1 DDX3Y DDX47 DDX49 DDX56 DECR2 DGKZ DHX16 DHX36 DHX40 DHX57 DHX8 DHX9 DIDO1 DIMT1 DNAJB11 DRG1 DTD1 DVL1 DVL2 DVL3 ECSIT EIF3C EIF3D EIF3L EIF3M EIF4A3 EIF4G1 EIF5B ELAVL2 ERC1 ERCC3 ERCC5 FAM120C FBXO10 FHOD3 FIP1L1 FMNL3 FMR1 FUS FXR1 FXR2 GAR1 GDF15 GEMIN5 GNL2 GNL3 GOLGA2 GRN GRSF1 GRWD1 GTPBP1 GTPBP10 GTPBP4 GTPBP6 HABP4 HDLBP HEXIM1 HNRNPA1 HNRNPA2B1 HNRNPA3 HNRNPAB HNRNPC HNRNPDL HNRNPF HNRNPH1 HNRNPH2 HNRNPLL IBTK IGF2BP2 IGFBP3 IGFBP5 IK ILF2 ILF3 IMP3 IWS1 JUNB JUND KANK1 KANK2 KIF13B KIF1B KIF1C KPNA3 LAMB2 LAMC1 LARP4 LLGL1 LLPH LRRC17 LSG1 LSM12 LSM14A LSM14B LSM4 LSM6 LTV1 LUC7L LUZP1 MACF1 MAP1A MAP4K4 MAP7D3 MARK3 MAST2 MATR3 MAZ MCM5 MEF2C MFAP1 MIOS MKRN2 MORC2 MRM3 MRPL10 MRPL11 MRPL14 MRPL22 MRPL39 MRPL40 MRPL43 MRPL46 MRPL48 MRPL54 MRPL55 MRPS16 MRPS18B MRPS2 MRPS25 MRPS26 MRPS31 MRPS35 MRPS5 MRPS9 MSI2 MTCL1 MTHFSD MTMR1 MTMR2 MTPAP MYCBP2 MYOM1 NAV2 NAV3 NCBP1 NCBP3 NCOA5 NDUFAF1 NEK1 NFIC NFIX NFX1 NIFK NOA1 NOB1 NONO NOP16 NPM1 NPNT NUCLEOLIN NUDT21 NUFIP2 NUMBL NXF1 NXT1 OSBPL3 PABPC1 PABPN1 PARD3 PATL1 PCBP1 PDE6D PDZRN3 PIP5K1A PITX2 PLAT POLR2A POLR2B POP7 PPFIA1 PPFIA4 PPFIBP2 PPIL1 PPIL4 PPP2R3B PRKACA PRPF3 PRPF31 PRRC2A PRRC2B PRRC2C PRRX1 PSMB7 PSMD7 PTCD3 PTPN21 PUF60 RAB11FIP5 RAE1 RBFOX1 RBM15 RBM19 RBM27 RBM6 RBMX RCC1L RIOK2 RIOX1 RNMT RPL15 RPL18 RPL18A RPL23A RPL29 RPL3 RPL31 RPL36AL RPL4 RPL7A RPL7L1 RPL8 RPP25L RPS2 RPS27L RPS28 RPS7 RPS8 RPUSD4 RTRAF RUVBL1 RUVBL2 SAFB SAMD4A SCAF4 SEMA3C SF1 SF3B2 SFPQ SH3PXD2A SIPA1 SLAIN2 SLX9 SMAD3 SMG6 SMU1 SNRNP70 SNRPA SNRPB SNRPD2 SNRPE SNRPF SNW1 SPATS2 SPATS2L SPIRE1 SRPK2 SRPK3 SRSF1 SRSF2 SRSF6 SRSF9 SSBP1 STAC3 STAU1 STAU2 STRBP SUB1 SUPT5H SYDE1 TAF15 TAMALIN TAOK1 TAOK2 TBC1D1 TCF25 TDRD3 TFB1M THRAP3 TIA1 TIMP3 TJP2 TOP2B TOP3B TRA2B TRIM3 TRIM56 TRIP12 TRIP4 TRMT1L TRMT2A TRPT1 TSR1 U2AF1 U2AF2 UBAP2L UBASH3B UBTF UHRF1 UPF1 USP10 VCAN WBP11 WDR12 WDR6 XRN1 YBX3 YTHDC1 YTHDF2 ZBTB10 ZBTB47 ZC2HC1A ZC3H15 ZC3HAV1 ZEB2 ZFP91 ZNF787 ZNFX1

Column: mmc2.xlsx-SSOEx51_tcDNA_704-T_Genes; mmc3.xlsx-SSOEx51_tcDNA_704-T_Genes
Genes (700): ABCF1 ABCF2 ABI3BP ACAD11 ACIN1 ACTA1 ACTR1A ADAMTS12 ADAMTS7 ADNP ADSL AGAP1 AGAP3 AGO2 AGO3 AGRN AHNAK2 AK5 AKAP13 AKAP7 AKAP8L ALKBH5 ALPK3 AMBRA1 ANGPTL2 ANK3 AP2S1 APOBEC3C APTX ARHGAP1 ARHGAP23 ARHGEF10L ARHGEF17 ARHGEF40 ARHGEF6 ASCC1 ASCC2 ASCC3 ATAT1 ATXN2 ATXN2L AURKAIP1 AVEN B4GALT7 BAG1 BAG3 BCKDK BCLAF1 BUB3 BUD23 C11orf98 C19orf47 C3 C8orf33 CACTIN CAD CAMK2B CAMK2G CAMSAP1 CAMSAP2 CASC3 CASZ1 CAVIN1 CAVIN2 CAVIN4 CBX3 CCAR2 CCDC8 CCDC80 CCDC88A CCDC9 CCDC93 CCDC9B CCN1 CDC42BPA CDC5L CDC73 CDK17 CDK18 CDK5RAP1 CDK9 CDKN1A CDKN2AIP CEMIP CEP170B CEP290 CFAP20 CFAP410 CHCHD1 CHD8 CHMP4B CHPF CHTOP CLIP4 CMAS CMTR2 CNBP CNN3 CNOT1 CNOT12 COBL COL18A1 COL1A2 COLGALT1 CORO6 CPEB2 CPEB4 CPSF6 CPSF7 CREBBP CRIP2 CSNK1A1 CSNK1D CSNK1E CSNK2A1 CSRP3 CTU1 CYTH3 DAP3 DAPK3 DBR1 DCAF7 DCLK2 DDX3Y DDX47 DDX49 DDX56 DECR2 DEK DENND2B DGKZ DHX34 DHX36 DHX37 DHX38 DHX40 DHX57 DHX8 DHX9 DIDO1 DIMT1 DIP2C DLG1 DLG5 DMAP1 DNAJB11 DNAJB4 DNAJB5 DNAJC10 DOCK6 DRG1 DRG2 DTNA DUS3L DVL3 DYRK1A ECSIT EDC3 EGR1 EHHADH EIF2S3 EIF3C EIF3D EIF3F EIF3K EIF3L EIF3M EIF4A1 EIF4A3 EIF4B EIF4E EIF4E2 EIF4ENIF1 EIF4G1 EIF4G3 EIF5B ELAVL2 ELOB EMG1 EML3 EPB42 ERAL1 ERC1 ERCC3 ERCC6 EXD2 EXOSC10 EXOSC9 EZR F13A1 FAM120B FAM120C FARP2 FBXO10 FBXW11 FERMT2 FGF2 FHL1 FHL3 FHOD1 FHOD3 FIP1L1 FMNL3 FMR1 FN1 FOXK1 FTSJ1 FUS FXR1 FXR2 GALC GAR1 GARS1 GDF15 GIGYF1 GIT1 GNL3 GOLGA2 GRAMD1A GRB2 GRN GRSF1 GTF2H1 GTF2H3 GTF2H4 GTPBP1 GTPBP4 GTPBP6 GUF1 H1-10 H3-3A H4C1 HABP4 HDLBP HLTF HNRNPA1 HNRNPA2B1 HNRNPA3 HNRNPAB HNRNPC HNRNPDL HNRNPF HNRNPH1 HNRNPH2 HNRNPLL HNRNPUL1 HOOK2 HSD17B4 HSPA5 HSPA6 HSPB8 IBTK IGF2BP2 IGF2BP3 IGFBP3 IGFBP5 IGFN1 IK ILF2 ILF3 IMP3 INPP5K IQSEC1 IRS1 IWS1 JUNB KANK1 KANK2 KARS1 KAT7 KCNN3 KCTD12 KDM2A KIF13B KIF1B KIF1C KIF5B KLC1 KLC2 KLF12 KLF13 KLHL21 KLHL41 KPNA3 KPNA4 KPNA6 KSR1 LACTB LAMA2 LAMB2 LAMC1 LANCL2 LARP4 LEMD3 LENG8 LIG3 LLGL1 LRCH1 LRRC17 LSG1 LSM12 LSM14A LSM14B LSM2 LSM4 LSM6 LTBP2 LTV1 LUC7L LUZP1 MACF1 MAP1A MAP1B MAP1S MAP4K3 MAP4K4 MAP7D3 MAPKAP1 MAPRE1 MAPRE3 MARK3 MAST2 MATR3 MAZ MBNL1 MCM5 MEF2C METTL17 MFAP1 MIB2 MIOS MLIP MORC2 MRM1 MRM3 MRPL1 MRPL10 MRPL11 MRPL13 MRPL14 MRPL15 MRPL19 MRPL2 MRPL20 MRPL22 MRPL24 MRPL28 MRPL3 MRPL30 MRPL34 MRPL39 MRPL4 MRPL40 MRPL41 MRPL43 MRPL44 MRPL45 MRPL46 MRPL47 MRPL48 MRPL54 MRPL55 MRPL58 MRPL9 MRPS10 MRPS16 MRPS17 MRPS18A MRPS18B MRPS2 MRPS25 MRPS26 MRPS30 MRPS31 MRPS33 MRPS35 MRPS5 MRPS6 MRPS9 MSI2 MTCL1 MTCL2 MTHFSD MTMR1 MTMR2 MTPAP MYCBP2 MYO5A MYO9A MYOM1 MYOM2 NACA NACC1 NAP1L1 NAV1 NAV3 NCBP1 NCBP3 NCKAP5L NCOA5 NDE1 NDUFAF1 NEIL2 NEK1 NEXN NFIC NFIX NFX1 NHP2 NIBAN2 NME4 NMNAT1 NOA1 NOB1 NONO NOP16 NPLOC4 NPM1 NPNT NUCLEOLIN NUDT21 NUFIP2 NUMB NUMBL NUP153 NXF1 NXT1 OSBPL3 PABPC1 PABPN1 PACS2 PAIP1 PARD3 PARP4 PATL1 PCBP1 PCBP2 PCF11 PCM1 PDCD6IP PDE6D PDLIM5 PDLIM7 PDZRN3 PECR PELO PFKFB2 PFN2 PHKA1 PHKB PHKG1 PHLDB1 PHLDB2 PIP5K1A PITX2 PLAT PLEKHA4 PLEKHA5 PLEKHO1 PLRG1 PNO1 POLD1 POLR2A POLR2B POLR2C POLR2E POM121C POP7 POTEI PPFIA1 PPFIA4 PPFIBP2 PPIL1 PPIL4 PPP1CA PPP1R12C PPP2R1A PPP2R2A PPP2R3B PRKAA1 PRKACA PRKD1 PRMT1 PRMT3 PRNP PRPF3 PRPF31 PRRC2A PRRC2B PRRC2C PRRX1 PSMA4 PSMB7 PSMD6 PTCD3 PTPN14 PTPN21 PTRH1 PUF60 PWP1 PYCR1 RAB11FIP5 RAE1 RALY RAMAC RASAL2 RB1 RBFOX1 RBM10 RBM15 RBM19 RBM27 RBM33 RBM42 RBM6 RBMS2 RBMS3 RBMX RCC1L RDH13 REPIN1 RFC2 RFC3 RFC4 RGS12 RIOK2 RIOX1 RNMT RPL15 RPL18 RPL18A RPL23A RPL29 RPL3 RPL31 RPL36AL RPL3L RPL4 RPL5 RPL7A RPL7L1 RPL8 RPP25L RPS19BP1 RPS2 RPS21 RPS28 RPS7 RPS8 RPUSD3 RPUSD4 RSU1 RTRAF RUNX1 RUVBL2 SAFB SAFB2 SAMD4A SAP18 SARS2 SBF2 SCAF4 SEC16A SEH1L SEMA3C SF1 SF3B2 SFPQ SH3BP4 SH3PXD2A SIPA1 SLAIN2 SMAD3 SMARCAL1 SMG6 SMU1 SNRNP200 SNRNP70 SNRPA SNRPB SNRPC SNRPD2 SNRPE SNRPF SNTB2 SNW1 SNX27 SPATS2 SPATS2L SPIRE1 SRBD1 SRPK2 SRPK3 SRRT SRSF1 SRSF10 SRSF2 SRSF6 SRSF9 SSBP1 STAC3 STAU1 STAU2 STEEP1 STRBP STRIP2 SUB1 SUPT5H SYDE1 TAF15 TAMALIN TANC2 TAOK1 TAOK2 TBC1D1 TBC1D17 TBC1D4 TBCA TCF25 TDRD3 TEFM TEP1 TFB1M TFG TGFB2 TGM2 THRAP3 TIGD4 TIMP3 TJP2 TLL2 TMA16 TMCC1 TMCC2 TNNI1 TNRC6B TOP2B TOP3B TOX4 TRA2A TRA2B TRAF4 TRIM25 TRIM28 TRIM3 TRIM56 TRIP12 TRIP4 TRMT1L TRMT2A TRPT1 TSR1 TSR3 TUT7 U2AF1 U2AF2 UBAP2L UBASH3B UBTF UFD1 UHRF1 UHRF2 UPF1 UPF2 UPF3B USP10 UTP3 VCAN WDR11 WDR12 WDR24 WDR37 WDR59 WDR6 WWP2 XRCC1 XRN1 YBX3 YLPM1 YTHDC1 YTHDC2 YTHDF2 YY1 ZBTB47 ZC2HC1A ZC3H15 ZC3HAV1 ZEB2 ZFP36L1 ZFP91 ZFR ZNF24 ZNF384 ZNF579 ZNF598 ZNF622 ZNF629 ZNF638 ZNF787 ZNFX1

Column: mmc2.xlsx-PS_specific_298-T_Genes
Genes (298): ABCF1 ABCF2 ABI3BP AGAP3 AGO2 AHNAK2 AKAP13 ALKBH5 ALPK3 AP2S1 ARHGAP23 ARHGEF17 ARHGEF40 ASCC1 ASCC2 ASCC3 ATXN2 ATXN2L AURKAIP1 BAG1 BAG3 BCKDK BCLAF1 BUB3 BUD23 C11orf98 CAMK2G CAVIN1 CAVIN4 CCDC8 CCDC88A CCDC9 CCDC9B CCN1 CDKN2AIP CEMIP CEP170B CFAP20 CHTOP CMAS CNOT12 COBL COL18A1 CPSF6 CPSF7 CSNK1A1 CSNK1E DAP3 DAPK3 DDX3Y DDX47 DDX56 DECR2 DGKZ DHX36 DHX8 DHX9 DIDO1 DIMT1 DNAJB11 DRG1 DVL3 EIF3C EIF3D EIF3L EIF3M EIF4A3 EIF4G1 EIF5B ELAVL2 ERC1 ERCC3 FAM120C FBXO10 FHOD3 FIP1L1 FMNL3 FMR1 FUS FXR1 FXR2 GAR1 GNL3 GOLGA2 GRN GRSF1 GTPBP1 GTPBP4 GTPBP6 HABP4 HDLBP HNRNPA1 HNRNPA2B1 HNRNPA3 HNRNPAB HNRNPC HNRNPDL HNRNPF HNRNPH1 HNRNPH2 IGF2BP2 IGFBP5 IK ILF2 ILF3 IMP3 IWS1 KANK1 KANK2 KIF13B KIF1B KIF1C KPNA3 LAMB2 LAMC1 LARP4 LLGL1 LRRC17 LSG1 LSM12 LSM14A LSM14B LTV1 LUC7L LUZP1 MAP1A MAP4K4 MARK3 MAST2 MATR3 MAZ MCM5 MFAP1 MIOS MORC2 MRM3 MRPL10 MRPL11 MRPL14 MRPL22 MRPL39 MRPL46 MRPL48 MRPL55 MRPS18B MRPS2 MRPS26 MRPS31 MRPS9 MTCL1 MTMR1 MTMR2 MTPAP MYCBP2 MYOM1 NAV3 NCBP1 NCBP3 NCOA5 NEK1 NFIC NFIX NFX1 NOA1 NOB1 NONO NOP16 NPM1 NPNT NUCLEOLIN NUDT21 NUFIP2 NUMBL NXF1 NXT1 OSBPL3 PABPC1 PABPN1 PARD3 PCBP1 PDE6D PDZRN3 PIP5K1A PITX2 PLAT POLR2B PPFIA1 PPFIA4 PPFIBP2 PPIL1 PPIL4 PPP2R3B PRKACA PRPF31 PRRC2A PRRC2B PRRC2C PTCD3 PTPN21 PUF60 RAB11FIP5 RBFOX1 RBM15 RBM27 RBM6 RBMX RIOK2 RIOX1 RNMT RPL15 RPL18 RPL18A RPL23A RPL29 RPL3 RPL31 RPL36AL RPL4 RPL7A RPL8 RPP25L RPS2 RPS7 RPS8 RPUSD4 RTRAF RUVBL2 SAMD4A SCAF4 SEMA3C SF1 SF3B2 SFPQ SH3PXD2A SLAIN2 SMAD3 SMG6 SMU1 SNRNP70 SNRPA SNRPB SNRPD2 SNRPE SNRPF SNW1 SPATS2 SPATS2L SPIRE1 SRPK2 SRPK3 SRSF1 SRSF2 STAC3 STAU1 STAU2 STRBP SYDE1 TAF15 TAMALIN TAOK1 TAOK2 TBC1D1 TCF25 TDRD3 THRAP3 TIMP3 TJP2 TOP2B TOP3B TRA2B TRIM3 TRIM56 TRIP12 TRIP4 TRMT1L TRMT2A TRPT1 TSR1 U2AF1 U2AF2 UBAP2L UBASH3B UBTF UPF1 USP10 VCAN WDR12 WDR6 XRN1 YBX3 YTHDC1 YTHDF2 ZC2HC1A ZC3H15 ZC3HAV1 ZEB2 ZFP91 ZNF787

Column: mmc2.xlsx-2MOE_specific_21-T_Genes
Genes (21): CNDP2 DTD1 DVL1 DVL2 GEMIN5 GRWD1 GTPBP10 JUND LLPH MKRN2 PSMB7 RPS27L RPS28 RUVBL1 SIPA1 SLX9 SRSF6 SSBP1 SUB1 TIA1 ZBTB10

Column: mmc2.xlsx-LNA_specific_86-T_Genes
Genes (86): ABCF3 ACTN2 AP1B1 AP3S1 AP3S2 ARPC5L BAIAP2 C1orf174 CCDC124 CCDC141 CHD4 COPS4 DDX18 DDX20 DDX50 DYNLL1 EEFSEC EIF2AK2 EIF2B1 EIF4A2 ELOC EPB41L5 ERCC2 EXOSC6 EXOSC7 GATAD2A GNL1 GTF2F2 H1-4 H1-5 HBS1L HKDC1 HMGA1 HMGB3 HP1BP3 IMPDH2 LYAR MDK MORF4L2 MSN MTMR11 MYH1 NFIA NSRP1 NSUN4 OTUD3 PAK1IP1 PARP2 PAXBP1 PHF6 PHF8 PPP1R10 PQBP1 PRPF8 PRSS3 PSMA3 PSME2 RABL6 RALGAPB RDX RNF41 RPSA SART1 SETD7 SMARCA4 SMNDC1 SPTY2D1 SRGAP1 SRGAP2 SRP14 SRP9 SRPK1 SRRM1 SUPT16H TERF2 TRIOBP TRIP10 TROAP TUB UBA52 USF1 USP16 VARS2 ZC3H4 ZGPAT ZNF706

Column: mmc2.xlsx-tcDNA_specific_221-T_Genes
Genes (220): ACAD11 ACIN1 ACTR1A ADAMTS12 ADAMTS7 AGO3 AKAP7 AKAP8L AMBRA1 ANK3 APOBEC3C APTX ARHGAP1 AVEN B4GALT7 C3 CACTIN CASC3 CASZ1 CCDC80 CCDC93 CDC73 CDK17 CDK5RAP1 CDKN1A CEP290 CHMP4B CHPF CLIP4 CMTR2 CNN3 CNOT1 COL1A2 CORO6 CPEB2 CREBBP CSNK2A1 CTU1 CYTH3 DCLK2 DENND2B DHX34 DHX37 DHX38 DIP2C DLG1 DLG5 DNAJB5 DNAJC10 DOCK6 DRG2 DTNA DUS3L EDC3 EGR1 EHHADH EIF4A1 EIF4B EIF4E2 EIF4ENIF1 EIF4G3 ELOB EMG1 EML3 EPB42 ERAL1 ERCC6 EXD2 EXOSC9 F13A1 FARP2 FBXW11 FGF2 FHL1 FHL3 FOXK1 FTSJ1 GALC GARS1 GIGYF1 GIT1 GRB2 GTF2H3 H4C1 HLTF HOOK2 HSD17B4 HSPA5 HSPA6 HSPB8 IGF2BP3 IGFN1 KCTD12 KDM2A KLC2 KLHL21 KPNA4 KPNA6 LAMA2 LANCL2 LEMD3 LIG3 LRCH1 LSM2 LTBP2 MAP4K3 MBNL1 MIB2 MRPL1 MRPL13 MRPL19 MRPL20 MRPL24 MRPL28 MRPL3 MRPL30 MRPL34 MRPL4 MRPL41 MRPL44 MRPL45 MRPL58 MRPL9 MRPS10 MRPS17 MRPS30 MRPS33 MRPS6 MTCL2 MYOM2 NACC1 NCKAP5L NDE1 NEIL2 NEXN NHP2 NIBAN2 NME4 NMNAT1 NPLOC4 PACS2 PCF11 PCM1 PDCD6IP PDLIM5 PELO PFKFB2 PFN2 PHKA1 PHKG1 PLEKHA5 PLEKHO1 POLD1 POLR2C POLR2E POM121C POTEI PRKAA1 PSMA4 PSMD6 PTPN14 PTRH1 PWP1 PYCR1 RAMAC RBM10 RBM42 RBMS2 RBMS3 RDH13 REPIN1 RFC2 RFC4 RGS12 RPL3L RPS19BP1 RSU1 RUNX1 SAFB2 SAP18 SARS2 SBF2 SEC16A SEH1L SH3BP4 SMARCAL1 SNTB2 SNX27 SRBD1 SRRT SRSF10 STEEP1 STRIP2 TANC2 TBC1D4 TBCA TEFM TEP1 TFG TGFB2 TGM2 TLL2 TNRC6B TRAF4 TRIM28 TSR3 UFD1 UHRF2 UTP3 WDR11 WDR24 WWP2 XRCC1 YLPM1 YTHDC2 ZFP36L1 ZFR ZNF24 ZNF384 ZNF638

Column: mmc3.xlsx-TSB-T3_tcDNA_854-T_Genes
Genes (1113): ABCD3 ABCF1 ABCF2 ABI3BP ABLIM3 ACAD9 ACIN1 ACTR2 ADAMTS12 ADAMTS2 ADAMTS7 ADCK5 ADNP AFAP1L1 AGAP1 AGAP3 AGK AGO2 AGO3 AGRN AHNAK2 AIFM1 AIMP1 AK5 AKAP13 AKAP8L ALKBH2 ALKBH5 ALPK3 ALYREF ANGPTL2 ANK2 ANK3 AP1G1 AP1M1 AP2A1 AP2B1 AP2M1 AP2S1 AP3B1 API5 ARAF ARCN1 ARHGAP23 ARHGEF10L ARHGEF17 ARHGEF2 ARHGEF40 ARHGEF6 ARMCX1 ARMCX2 ARMCX3 ASCC1 ASCC2 ASCC3 ASPH ATAD3A ATAD3B ATAT1 ATF7 ATP2A1 ATP2A2 ATP2B1 ATP5F1C ATP5PB ATP5PD ATP5PO ATP6V1D ATXN2 ATXN2L AURKAIP1 AVEN B3GALT6 B4GALT7 BAG2 BAG3 BAIAP2 BCKDK BCLAF1 BOP1 BUB3 BUD23 C11orf68 C11orf98 C19orf47 C1orf174 C2CD3 C8orf33 CACTIN CAMK2B CAMK2D CAMK2G CAMSAP1 CAMSAP2 CAPRIN1 CAPZA1 CAPZA2 CAPZB CASC3 CASQ2 CASZ1 CAV1 CAVIN1 CAVIN4 CBX3 CCAR2 CCDC141 CCDC47 CCDC8 CCDC80 CCDC86 CCDC88A CCDC9 CCDC9B CCN1 CCPG1 CDC42BPA CDC42EP1 CDC5L CDC73 CDK17 CDK4 CDK9 CDKN1A CDKN2AIP CELF1 CEMIP CEP112 CEP170 CEP170B CFAP20 CFAP410 CHCHD1 CHD4 CHD8 CHPF CHPF2 CHTOP CIRBP CISD3 CKAP4 CLASP1 CLCN7 CLIP4 CMAS CNOT1 CNOT12 CNP COBL COL18A1 COL8A1 COLGALT1 COPA COPB1 COPB2 COPE CPEB2 CPEB4 CPSF6 CPSF7 CPT1A CPZ CREBBP CSDE1 CSNK1A1 CSNK1D CSNK1E CSNK1G1 CTIF CTTN CTU1 CUL7 CXXC5 CYB5R1 CYTH3 DAP3 DAPK3 DARS1 DBR1 DCAF13 DCAF7 DCAKD DCLK1 DCLK2 DDX1 DDX17 DDX28 DDX3X DDX3Y DDX47 DDX49 DDX5 DDX50 DDX56 DDX6 DECR1 DECR2 DENND4B DES DGKZ DHX16 DHX34 DHX36 DHX37 DHX38 DHX40 DHX57 DHX8 DHX9 DIDO1 DIMT1 DIP2C DIPK2A DKC1 DLG1 DLG5 DMAP1 DNAJB12 DNAJB5 DNAJC11 DNAJC16 DNAJC30 DOCK6 DPM1 DPYSL4 DRG1 DTNA DVL1 DVL3 DYNC1H1 DYRK1A DYRK2 ECSIT EDC3 EDIL3 EEFSEC EHBP1L1 EHHADH EIF2B4 EIF2B5 EIF2S2 EIF3A EIF3B EIF3C EIF3D EIF3E EIF3L EIF3M EIF4A3 EIF4E2 EIF4ENIF1 EIF4G1 EIF4G2 EIF4G3 EIF5B ELAVL1 ELAVL2 EMD EML3 EPB41L5 EPDR1 EPRS1 ERBIN ERC1 ERCC3 ERCC5 ERCC6 EWSR1 EXOC1 EXOC3 EXOSC1 EXOSC10 EXOSC4 EXOSC6 EXOSC7 EXOSC8 EXOSC9 F13A1 FAM120B FAM120C FAR1 FARP1 FARP2 FARSA FARSB FAU FBXO10 FBXW11 FGF2 FHL2 FHOD1 FHOD3 FIP1L1 FLII FMNL3 FMR1 FOCAD FOXK1 FOXO1 FRMD4A FRMD6 FTSJ1 FUS FXR1 FXR2 G3BP1 GAN GAR1 GCN1 GDF15 GEMIN4 GIGYF1 GIT1 GLG1 GNL2 GNL3 GNL3L GOLGA2 GPNMB GPRC5B GRAMD1A GRAMD2B GREM1 GRN GRSF1 GRWD1 GTF2H1 GTF2H3 GTF2H4 GTF2I GTPBP1 GTPBP10 GTPBP2 GTPBP4 GTPBP6 GUF1 H2BC5 HABP4 HACD3 HADHB HBS1L HDLBP HECW2 HERC2 HIVEP2 HLTF HNRNPA0 HNRNPA1 HNRNPA2B1 HNRNPA3 HNRNPAB HNRNPC HNRNPD HNRNPDL HNRNPF HNRNPH1 HNRNPH2 HNRNPH3 HNRNPK HNRNPLL HNRNPM HNRNPU HNRNPUL2 HOOK2 HOOK3 HOXC8 HP1BP3 HS2ST1 HSD17B12 HSPG2 HTRA1 IARS1 IBTK IGF2BP2 IGFBP3 IGFBP5 IGFN1 IGHMBP2 IK ILF2 ILF3 IMP3 IMP4 INF2 INPP5K IQCB1 IQGAP1 IQSEC1 IRS1 IWS1 JAK1 JPH1 JSRP1 JUNB KANK1 KANK2 KDM2A KDM4B KHDRBS1 KIAA1217 KIAA1549 KIDINS220 KIF13B KIF1B KIF1C KIF2A KIF7 KLC2 KLC4 KLF12 KLF13 KLF5 KLHL21 KLHL40 KPNA3 KPNA6 KSR1 LACTB LAMB2 LAMC1 LARP1B LARP4 LARS1 LBR LEMD3 LENG8 LENG9 LETMD1 LIG3 LIMA1 LIMCH1 LLGL1 LLPH LMF2 LMO7 LMOD2 LMOD3 LONP2 LRCH1 LRCH4 LRPPRC LRRC17 LRRC59 LRRFIP1 LSG1 LSM12 LSM14A LSM14B LSM4 LSM6 LTBP2 LTV1 LUC7L LUC7L2 LUZP1 MACF1 MACO1 MAGED1 MAGT1 MAP1A MAP1S MAP4 MAP4K3 MAP4K4 MAP7D1 MAP7D3 MAPKAP1 MARK2 MARK3 MAST2 MAST3 MATR3 MBNL2 MCM5 MCM7 MEF2C MEST METTL17 METTL3 MFAP1 MIB1 MIB2 MICAL2 MICU1 MICU2 MIOS MKRN2 MOGS MORC2 MPG MPHOSPH10 MPRIP MRE11 MRM1 MRM3 MRPL10 MRPL11 MRPL13 MRPL14 MRPL16 MRPL22 MRPL24 MRPL39 MRPL4 MRPL40 MRPL41 MRPL44 MRPL45 MRPL46 MRPL47 MRPL48 MRPL55 MRPL58 MRPL9 MRPS10 MRPS12 MRPS16 MRPS17 MRPS18A MRPS18B MRPS2 MRPS22 MRPS23 MRPS25 MRPS26 MRPS27 MRPS31 MRPS33 MRPS35 MRPS5 MRPS6 MRPS7 MRPS9 MSI2 MTCH1 MTCL1 MTCL2 MTDH MTHFSD MTMR1 MTMR2 MTOR MTPAP MYCBP2 MYH10 MYH13 MYH3 MYH7 MYH8 MYH9 MYL4 MYL6B MYL9 MYO10 MYO18A MYO18B MYO1B MYO1C MYO1D MYO1E MYO9A MYO9B MYOM1 MYOM2 MYOM3 MYOZ2 MYPN NACC1 NAT14 NAV1 NAV2 NAV3 NCBP1 NCBP3 NCKAP5L NCOA5 NDE1 NDEL1 NDUFA10 NDUFAF1 NDUFS2 NDUFS5 NDUFV1 NEB NEIL2 NEK1 NEK7 NELFA NELFE NES NFIC NFIX NFX1 NHP2 NIFK NME4 NMNAT1 NOA1 NOB1 NOC4L NONO NOP16 NOP9 NPM1 NPNT NSF NSUN4 NSUN5 NUB1 NUCLEOLIN NUDT21 NUFIP2 NUMB NUMBL NUP153 NXF1 NXT1 OSBPL10 OSBPL3 OSTM1 OTUD4 OXA1L P4HA1 PABPC1 PABPC4 PABPN1 PACS2 PADI2 PALLD PAM16 PARD3 PARS2 PATL1 PBXIP1 PCBP1 PCF11 PCID2 PCM1 PDE6D PDF PDZRN3 PECR PELO PES1 PEX11B PEX16 PFKFB2 PFKM PFKP PGAM5 PHC2 PHKB PHLDB1 PHLDB2 PIGT PIP5K1A PITX2 PJA2 PKN1 PLAT PLCD3 PLEC PLEKHA1 PLEKHA4 PLEKHA5 PLOD1 PLPP3 PLRG1 PNKP PNO1 PNPLA6 POLG POLR2A POLR2B POLR2C POLR2H POM121C POP7 PPFIA1 PPFIA4 PPFIBP1 PPFIBP2 PPIL1 PPIL4 PPP1CB PPP1R10 PPP1R12A PPP1R12B PPP1R18 PPP2R3B PPP2R5D PRKAB2 PRKACA PRKD1 PRKD2 PRKDC PRMT3 PRMT5 PRNP PROB1 PRORP PRPF3 PRPF31 PRPF4 PRPF8 PRRC2A PRRC2B PRRC2C PRRX1 PRSS23 PRUNE2 PSMC5 PSMD13 PSMD3 PSMD4 PSMD7 PTBP1 PTCD1 PTCD3 PTPN14 PTPN21 PTRH1 PUF60 PURA PURB QARS1 QPCTL RAB11FIP2 RAB11FIP5 RAB12 RAD50 RAE1 RAI14 RALGAPA1 RALGAPB RAMAC RARS1 RASAL2 RB1 RBFOX1 RBM10 RBM12B RBM14 RBM15 RBM19 RBM22 RBM24 RBM27 RBM33 RBM39 RBM4 RBM5 RBM6 RBMS1 RBMX RCC1L RCC2 RDH13 RDH14 RECQL RER1 REXO1 RFC3 RFC4 RGS12 RICTOR RIOK2 RIOX1 RNMT RNPS1 ROCK2 RPA1 RPA2 RPAP2 RPL10 RPL10A RPL11 RPL12 RPL13 RPL13A RPL14 RPL15 RPL17 RPL18 RPL18A RPL19 RPL21 RPL22 RPL23 RPL23A RPL24 RPL26 RPL27 RPL27A RPL28 RPL29 RPL3 RPL30 RPL31 RPL32 RPL34 RPL35 RPL35A RPL36 RPL36A RPL36AL RPL37 RPL37A RPL4 RPL6 RPL7 RPL7A RPL7L1 RPL8 RPL9 RPLP0 RPN1 RPP25L RPP38 RPS10 RPS11 RPS13 RPS14 RPS15 RPS15A RPS16 RPS17 RPS18 RPS19 RPS2 RPS20 RPS23 RPS24 RPS25 RPS26 RPS27 RPS27A RPS27L RPS28 RPS29 RPS3 RPS3A RPS4X RPS5 RPS6 RPS7 RPS8 RPS9 RPTOR RPUSD3 RPUSD4 RRBP1 RRP1 RRP12 RTCB RTRAF RUNX1 RUVBL1 RUVBL2 SACK1E SACS SAFB SAFB2 SAMD4A SAP18 SARS2 SBF2 SCAF4 SCAF8 SCAPER SCD SDAD1 SEC16A SEC61B SEC62 SEH1L SEMA3C SERBP1 SERPINE1 SF1 SF3B2 SFPQ SFXN3 SGCD SGPL1 SH3BP4 SH3PXD2A SIPA1 SKIC2 SKIC3 SLAIN2 SLC12A2 SLC16A1 SLC25A12 SLC25A13 SLC25A3 SLC25A4 SLC25A5 SLC27A1 SLC27A4 SLC30A9 SLFN5 SLIRP SLK SLTM SLX9 SMAD3 SMARCA5 SMARCAL1 SMG6 SMU1 SND1 SNRNP200 SNRNP70 SNRPA SNRPB SNRPD2 SNRPD3 SNRPE SNRPF SNTB1 SNTB2 SNW1 SNX27 SPATS2 SPATS2L SPEG SPIRE1 SPNS1 SPTY2D1 SRBD1 SRP68 SRP72 SRPK2 SRPK3 SRPRA SRPRB SRSF1 SRSF10 SRSF2 SRSF3 SRSF5 SRSF6 SRSF7 SSB SSBP1 SSR1 STAC3 STAU1 STAU2 STEEP1 STIM1 STIM2 STRAP STRBP STRIP2 STRN4 STT3A STX5 STYXL2 SUB1 SUPT5H SVIL SYDE1 SYNC SYNCRIP SYNPO2L TAF15 TAMALIN TANC1 TANC2 TAOK1 TAOK2 TARDBP TBC1D1 TBC1D10B TBC1D4 TBL2 TCF25 TDRD3 TECR TEFM TENM3 TEP1 TFAM TFB1M TGFB2 TGFBI TGM2 THBS1 THRAP3 TIGD4 TIMM21 TIMM44 TIMP3 TJP2 TMA16 TMCC1 TMCC2 TMCC3 TMCO1 TMEM214 TMEM33 TMOD1 TMOD3 TMPO TMTC3 TNC TNNT1 TNNT3 TNPO1 TNRC6B TNS1 TOM1L2 TOMM20 TOP2B TOP3B TOX4 TPRN TRA2B TRAF4 TREX1 TRIM25 TRIM3 TRIM56 TRIOBP TRIP12 TRIP4 TRMT1L TRMT2A TRMT61B TROAP TRPT1 TRUB2 TSLIG2 TSLIG3A TSR1 TSR3 TTN TUBA1C TUBB4B TUBB6 TUBGCP2 TUBGCP3 TUFM TUSC3 TUT7 U2AF1 U2AF2 UBAP2L UBE3C UBTF UHRF1 UHRF2 UPF1 UPF3B UQCC5 USP10 UTRN VAPA VCAN VIM VPS35 VPS52 VTI1B VTN VWA8 WBP11 WDR12 WDR24 WDR25 WDR26 WDR37 WDR59 WDR6 WDR77 WDR82 XIRP1 XIRP2 XRCC1 XRN1 XRN2 YBX1 YBX3 YES1 YLPM1 YTHDC1 YTHDC2 YTHDF2 YY1 ZBTB10 ZBTB43 ZBTB47 ZC2HC1A ZC3H15 ZC3H4 ZC3H7A ZC3H7B ZC3HAV1 ZEB2 ZFP36L1 ZFP91 ZFR ZGPAT ZNF24 ZNF346 ZNF579 ZNF598 ZNF622 ZNF629 ZNF638 ZNF787 ZNFX1
